Paper: PMC4064965
Source: Rummagene, which extracts columns of genes from supplementary tables. Genes are given as human symbols even where the study used another organism, and not in the table's order.

Column: pone.0099439.s003.xlsx-Ark1-Unnamed_12
Caption: FusionFinder and ChimeraScan identified 103 and 101 potential fusion transcripts, respectively (Tables S2 and **S3**)  Fusion transcripts detected using ChimeraScan.(XLSX)  Click here for additional data file
Genes (49): ABRAXAS1, AKR1C1, AKR1E2, ASL, C6orf163, CHCHD2, CLASP1, CLN6, DHTKD1, DUS4L, EMC3, FBXO25, GPC2, GPRASP3, HERC2, IL18R1, MED8, MTG1, NAALADL2, NAIP, NPIPB3, P2RY6, PARG, PKD1, POLA2, PPCS, PRR11, PWP2, RNASET2, RRM2, SAMD5, SDHD, SHC4, SLC25A36, SLC71A2, SMIM26, SMN1, SNTB2, SNU13, STX16, TASOR2, TENM4, TIAM2, TLK2, TMEM141, VPS72, YIPF4, YY1AP1, ZNF782

Column: pone.0099439.s003.xlsx-Ark1-Unnamed_13
Genes (62): AKR1C1, AKR1E2, ANAPC1, ARHGEF17, ASH1L, ATP6V1E2, BCAP29, BIRC6, CALML4, CCDC146, CCDC183, CCDC30, CDC42EP2, CDK11B, CEP152, CRCP, DTD1, ELOVL1, FRY, G3BP2, GAL3ST4, GATD3, GTF2H2, GTF2H2C, HELQ, HOMER2, INTS4, LLPH, LRRC37A, LRRC37A2, MCF2L, MS4A4A, NAALADL2, NPEPL1, OCLN, PARPBP, PHKG1, PLA2G10, POM121, PRRT3, RAD50, RANBP2, RGPD6, RGPD8, RPS6KA2, RRM2, SASH1, SEC61A2, SMG8, SMIM8, TASOR2, TBCA, TENM4, TEX12, TMOD4, UGCG, VPS4A, WDR62, WSCD1, ZNF510, ZNF664, ZNF75D

Column: pone.0099439.s001.xlsx-Sheet1-Unnamed_9
Caption: FusionMap identified 1024 potential fusion transcripts (**Table S1**)  Fusion transcripts detected using FusionMap.(XLSX)  Click here for additional data file
Genes (820): A2M, AAK1, ABI1, ABR, ACAD11, ACBD3, ACSF2, ACTG1, ACTN1, ACTR2, ADA2, ADAM10, ADAMTS10, ADAP2, ADAR, ADD3, ADGRL4, ADSL, AGAP2, AGO1, AGRN, AHCYL1, AHNAK, AKT1S1, ALKBH5, ANKK1, ANKRD11, ANKRD28, ANKRD36, ANP32E, ANTXR2, AP1M2, AP1S1, APC, APLF, APLP2, APMAP, APOBEC3F, APP, APPL1, ARF1, ARF6, ARHGAP35, ARHGDIA, ARIH2, ARL8B, ARMH4, ARPC3, ARPC4, ARRB1, ASL, ASMTL, ASNS, ASNSD1, ASPM, ATAD2, ATAD2B, ATCAY, ATM, ATP10D, ATP2A2, ATP5F1A, ATP5MG, ATP6V0E1, ATP6V1A, ATP9B, ATPAF1, ATXN7L3B, AZIN1, BAG3, BAHCC1, BBIP1, BCDIN3D, BCL11A, BFAR, BIVM, BLM, BLTP2, BRAP, BRD7, BRWD1, BSCL2, BTBD2, C11orf96, C19orf25, C1QBP, CALM2, CAMTA2, CAP1, CAPN2, CAPRIN1, CARF, CASP6, CBX5, CCDC7, CCDC85B, CCND1, CCND2, CCNL1, CD93, CDC16, CDC23, CDC27, CDC42, CDCA4, CDCP2, CDH4, CDK14, CELF2, CEP104, CEP152, CEP20, CERS6, CFAP161, CFH, CHKA, CIRSR, CITED1, CITED2, CKAP2L, CKAP4, CKAP5, CLCN6, CLCN7, CLEC2D, CLEC7A, CLIP3, CLN8, CLSTN1, CLTC, CMC2, CMPK1, CMYA5, CNN3, CNOT6, CNPY3, COLQ, COPA, COX16, COX5A, CPED1, CPNE1, CPNE2, CPNE3, CRAMP1, CRCP, CREB3L1, CRH, CRIM1, CRTAP, CRTC2, CS, CSDE1, CSNK1G1, CTCF, CTNND1, CTR9, CTSK, CYB5A, DARS2, DAZAP1, DCAF8, DCC, DDB2, DDI2, DDX1, DDX46, DDX5, DDX52, DENND5A, DESI2, DFFA, DHTKD1, DHX15, DICER1, DIDO1, DIP2C, DIS3, DNAJC11, DNAJC8, DNAJC9, DNMT1, DOCK1, DOCK4, DPYD, DPYSL2, DRC11, DYNLL2, EEF1A1, EEF1G, EEF2, EEIG2, EFCAB5, EFNB2, EFTUD2, EI24, EIF1AD, EIF2S2, EIF3I, EIF3K, EIF3M, EIF4A1, EIF4G1, EIF4G2, ELOVL1, EPB41, EPC1, ERCC1, ERG28, ERI2, ESYT1, ETNK1, ETS1, ETV5, EXOC7, FAM120AOS, FAM168A, FAM20B, FAM219B, FAM53B, FARSB, FASN, FAT3, FBN1, FBXL18, FBXO10, FBXW8, FERMT2, FGD4, FGF2, FKBP5, FLRT2, FNBP1L, FOXN3, FOXP1, FPGT, FRA10AC1, FRMD4A, FRMD8, FRYL, FTH1, FUBP1, FXR1, FZD7, GALM, GALT, GAPDH, GARIN2, GAS2, GATA3, GATAD2A, GATAD2B, GBF1, GCLM, GDAP2, GDI2, GDPGP1, GFRA1, GGA2, GGA3, GLG1, GLYCTK, GNAI3, GNAS, GNB1, GNG5, GNPDA1, GNS, GOLGA3, GOLGA4, GON4L, GOSR1, GPR180, GRSF1, H1-2, H2AC21, H3C10, H3C3, H4C3, HACL1, HDDC3, HEATR5B, HELQ, HELZ, HINT1, HIRA, HLA-DOB, HMG20A, HMGA1, HMGB1, HNRNPA1, HNRNPA2B1, HNRNPA3, HNRNPC, HNRNPU, HNRNPUL2, HP1BP3, HS2ST1, HSD17B12, HSD17B3, HSD17B4, HSP90AA1, HSPA4, HSPA4L, HSPA8, HSPG2, ICE2, IFT80, IFT81, IGF1R, IGFBP5, IL11, INTS7, IRAG1, IRF2BP1, IRF2BPL, ISG20L2, ITGA9, ITGB1, ITM2B, ITPR2, IVD, JAM3, JTB, KATNAL1, KCMF1, KCNRG, KCTD1, KCTD20, KDM2A, KDM5A, KDM5B, KIAA0586, KIAA1671, KIDINS220, KIF2C, KIFBP, KIRREL1, KLHL6, KMT5A, KNSTRN, KPNA2, KPNA6, L2HGDH, LAMP1, LAPTM5, LARS2, LATS1, LBR, LCP1, LDHA, LEPR, LEPROT, LGALS1, LIFR, LILRB2, LLPH, LNX2, LRP1, LRRC37A3, LRRC70, LRRC8D, LRRFIP1, LRRTM2, LRTOMT, LSAMP, LSM3, LTA4H, LYZ, MACF1, MAD2L2, MAFB, MAFF, MAN1A1, MAP1LC3B, MAP1LC3C, MAP7D2, MAPK8IP3, MARCHF5, MAST2, MAT2B, MATR3, MDGA2, MDK, MDM2, MDM4, MDN1, MED13, MED13L, MED4, MED6, METAP2, MFN1, MGRN1, MIB1, MINDY2, MKI67, MKRN2, MLEC, MLLT6, MMD, MMP2, MMS22L, MORF4L1, MRI1, MRO, MS4A4A, MSH6, MSL1, MSL2, MSS51, MTCL2, MTHFD2, MTO1, MUC16, MUS81, MVP, MXI1, MYCBP2, MYH10, MYL12A, N4BP2, NAA60, NACA, NAP1L4, NAXD, NBPF9, NCK1, NCOR1, NDUFA9, NDUFC2, NDUFS5, NDUFV3, NECAP1, NEGR1, NEK7, NELL1, NES, NF1, NFIB, NIPBL, NISCH, NKAPD1, NMD3, NOTCH2, NPLOC4, NPM3, NSUN4, NTPCR, NUCB2, NUCKS1, NUP62, NUP98, NUSAP1, OCLN, OGA, OLFML1, OLR1, OSBP, OSBPL10, OSBPL1A, OST4, OTUD7B, P2RX4, P4HA1, PABPC4, PABPN1, PAGR1, PAICS, PAPSS2, PARL, PARP1, PARPBP, PARVB, PATJ, PATL1, PCBD2, PCBP2, PCDH18, PCNX4, PDS5B, PEAK1, PEBP1, PEF1, PEX13, PEX26, PEX5, PFN1, PGAM5, PGBD3, PGLS, PHB2, PHIP, PHKG1, PI4KA, PIAS2, PIK3C2B, PIK3C3, PIKFYVE, PIP5K1A, PKD1, PKM, PKNOX2, PKP4, PLEKHA1, PLEKHM2, PLEKHO2, PLOD1, PMM1, POGLUT3, POLA2, POLE, POM121, PPCDC, PPM1A, PPM1G, PPP1R12A, PPP3R1, PPP4R3B, PPP5C, PPP6R3, PPT2, PPWD1, PRC1, PRCC, PRDX1, PRDX5, PRICKLE2, PRKAA2, PRKAB2, PRKAR1A, PRKAR1B, PRKCSH, PRPF3, PRPF38B, PRR11, PRRT3, PRXL2A, PSMB4, PSMC4, PSMD1, PSMD3, PSME3IP1, PSPC1, PTEN, PTP4A2, PTPN11, PTPN9, PUS1, PWP2, PXDN, PXMP2, PYGO2, QRICH2, RAB10, RAB14, RAB35, RAB38, RAB43, RABGGTA, RABGGTB, RACK1, RAD23A, RAD54L2, RAE1, RALB, RALY, RAN, RANBP2, RAP2B, RBBP4, RBL1, RBM12, RBM15, RBM25, RBM39, RBM8A, RBMS3, RBMXL1, RCOR3, RELCH, REST, RFWD3, RHEX, RHOC, RIGI, RIMKLA, RIOK1, RMND1, RMND5A, RNF213, RNF40, ROBO1, RPAP2, RPP30, RPS6KA2, RRM2, RUBCN, RUFY2, S100A10, S1PR2, SACS, SAMD4B, SAMD5, SANBR, SAP30BP, SART3, SAXO6, SBF2, SCAPER, SCCPDH, SCG3, SDF4, SDHB, SDHD, SDR39U1, SEC31A, SEC31B, SEC62, SECISBP2L, SEH1L, SELENOH, SELENON, SENP7, SERBP1, SERF2, SERINC3, SERPINH1, SHC1, SHC3, SIKE1, SIN3A, SIRT3, SKIL, SLC20A1, SLC25A33, SLC25A34, SLC27A1, SLC4A8, SLC71A2, SMARCA4, SMG1, SMOX, SNRPD2, SNRPD3, SNTB2, SNX27, SORT1, SP1, SPACDR, SPARC, SPATS2L, SPEN, SPG7, SPON2, SPRED1, SPSB4, SPTY2D1, SRGN, SRM, SRP9, SRPRA, SRSF10, SS18, STAR, STK17B, STK38L, STK4, STRN3, SUB1, SUMO3, SVIP, SWAP70, SYNPO2L, SYNRG, SYT15, TACC3, TALDO1, TANC2, TAOK1, TARBP1, TARS1, TAS2R20, TBC1D5, TBCE, TBCEL, TBL1XR1, TBX15, TBXA2R, TCAF2, TCF12, TCTA, TEAD1, TENT4B, TERF2, TEX12, TFPI, TGFBR2, TGFBRAP1, THBS1, TIGD1, TIMM17A, TJP1, TLCD2, TLR5, TLR8, TM2D1, TMBIM6, TMED10, TMED5, TMEM141, TMEM219, TMEM263, TMEM52B, TMOD3, TMOD4, TMPO, TMSB10, TMT1A, TMTC2, TMUB1, TMX2, TNFAIP8, TNRC6C, TOMM20, TOMM7, TOR1AIP2, TPD52L2, TPM3, TPP2, TPR, TPT1, TRAPPC12, TRIM13, TRIP12, TRMT44, TRPC4AP, TSC22D1, TSN, TSPAN3, TSR3, TTBK2, TTC3, TUBB, TUBG1, TUG1, TULP3, TWF1, TXNDC15, TXNIP, TXNRD1, TYK2, TYMS, TYW1, UBB, UBE2I, UBE2L3, UBE2Q2, UBE2T, UBE3A, UBR1, UBR4, UCHL3, UNC13A, UQCRH, USP2, USP34, USP48, USP49, UTP3, UTRN, VAPA, VMA22, VPS13C, VPS29, VPS41, VTI1A, WDR26, WDR3, WDR77, WNK1, WWC2, XPO1, YARS1, YIPF4, YWHAB, YWHAE, YWHAQ, ZBTB1, ZBTB41, ZDHHC13, ZDHHC6, ZFAND6, ZFR, ZMAT3, ZMYM1, ZNF18, ZNF2, ZNF229, ZNF248, ZNF428, ZNF507, ZNF527, ZNF581, ZNF589, ZNF592, ZNF608, ZNF629, ZNF644, ZNF652, ZNF664, ZNF714, ZNF785, ZNF814, ZNF839, ZNF841, ZNF90, ZSCAN2, ZSWIM8, ZYG11B

Column: pone.0099439.s001.xlsx-Sheet1-Unnamed_13
Caption: FusionMap identified 1024 potential fusion transcripts (**Table S1**)  Fusion transcripts detected using FusionMap.(XLSX)  Click here for additional data file
Genes (801): AARS1, ABCA2, ABCA9, ABCC4, ABHD17A, ABRAXAS1, ACIN1, ACO2, ACOX1, ACSS1, ACTB, ACTG1, ACTN4, ADAM10, ADAMTS9, ADD1, ADIPOR2, ADNP2, AEBP1, AFG2A, AIG1, AKAP12, ALDOA, ALPK3, ALS2, AMD1, AMOT, ANKDD1A, ANKFY1, ANKH, ANKRD36B, ANKRD7, ANLN, ANTXR2, APBB2, APOL6, APOLD1, APPBP2, APTX, ARB2A, ARC, ARFGEF3, ARHGAP26, ARHGAP29, ARHGEF10, ARID1B, ARL6IP1, ARNT, ASB6, ASNS, ASXL1, ASXL2, ATAD2, ATAD5, ATP6V1A, ATP6V1C1, ATP8A1, ATRX, ATXN1, ATXN3, ATXN7L3B, AURKA, B3GALNT1, B3GNT5, BACE1, BACH2, BAG6, BAHCC1, BAZ1B, BCKDHB, BCO2, BDP1, BEND2, BIRC6, BLCAP, BNIP2, BPTF, BRCC3, BRWD1, BTBD1, BZW2, C18orf54, C1QBP, C22orf39, C2CD5, C5AR1, C5orf15, C5orf24, C6orf120, CACYBP, CADM4, CALM2, CALU, CAMLG, CAPZA2, CARD6, CARD8, CARS2, CATSPER3, CBLB, CBX3, CCDC183, CCDC32, CCDC7, CCNA2, CCND2, CCNL1, CCT4, CCT8, CD2AP, CD72, CD99, CDC34, CDC42EP2, CDH4, CDHR3, CDK12, CDK13, CDKN1B, CDKN2AIP, CENPM, CENPO, CEP192, CEP20, CGGBP1, CHCHD2, CHCHD3, CHD1, CHD2, CHD6, CHFR, CKS2, CLASP1, CLCN4, CLIC1, CLTA, CNRIP1, CNTNAP2, COA1, COL5A1, COL6A1, COMT, COPA, COQ10B, CORO2A, COX4I1, COX7A2, COXFA4, CPD, CPSF1, CRACD, CRCP, CRKL, CRTAP, CRY1, CRYBB3, CRYZL1, CSNK1A1, CSNK1E, CSNK1G1, CTBS, CTSB, CTSC, CTSD, CTSL, CTTN, CUX1, CYB5R3, CYB5R5, CYTH2, DAB2, DBR1, DCTN6, DCUN1D1, DDI2, DDX17, DDX3X, DDX46, DDX52, DEK, DEMA1, DENND4C, DHPS, DHRS1, DLC1, DLGAP2, DMXL1, DNA2, DNAH1, DNAJC10, DNAJC18, DNAJC5, DPM1, DPM2, DPP6, DRC11, DSE, DTD1, DUSP4, DYNLT1, DYNLT2B, EBF2, EEF1A1, EEF1AKMT2, EEF1B2, EEF2, EEIG1, EFCAB13, EFCAB14, EGFL8, EIF1AX, EIF1B, EIF2AK2, EIF2B5, EIF2S3, EIF3A, EIF3H, EIF4A1, EIF4B, EIF4G3, EIF5A, ELF2, EMC3, ENC1, EP300, EP400, EPB41L5, EPHB3, ERCC5, ERCC6, ETF1, ETV1, ETV4, ETV5, EXT1, FAM9A, FANCB, FASTKD4, FAT1, FBL, FBXL20, FBXO46, FBXW11, FBXW2, FEM1A, FGFR1, FKBP10, FKBP5, FKTN, FLNA, FLNB, FLT4, FN1, FNTA, FOCAD, FOXN3, FRYL, FSCN1, G3BP1, GATAD2A, GATD3, GBGT1, GCC2, GIGYF1, GIT2, GK, GLCCI1, GLG1, GMPR, GNB2, GNB4, GNMT, GOLIM4, GPANK1, GPBP1, GPR107, GPR37, GPRASP2, GREM2, GRINA, GSDMC, GTF2I, H1-5, H2BC5, H3C11, H3C12, H3C2, HACL1, HADHA, HAUS2, HAUS7, HDAC2, HDAC8, HERC1, HEXB, HIC2, HINT1, HINT3, HLTF, HMGA1, HMGA2, HMGB3, HMGN1, HNF4A, HNRNPA0, HNRNPA2B1, HNRNPA3, HNRNPAB, HNRNPD, HNRNPDL, HNRNPF, HNRNPH1, HNRNPH2, HNRNPUL2, HPS4, HSBP1, HSD17B4, HSP90AB1, HSPA8, HSPD1, HUWE1, IBTK, IFT52, IFT80, IL11RA, IL16, IL20RB, IL6ST, IMMT, INCA1, IPO11, IPO5, IRF2, IRF4, IRGM, ISY1, ITPRID2, KANK1, KATNAL1, KCNIP2, KDELR2, KDM2A, KIAA0930, KIAA1143, KIF13A, KLF7, KMT2A, LAMB2, LAPTM4B, LARP1, LARS1, LDHC, LDLR, LGALS1, LHFPL2, LIFR, LIMD1, LIN7C, LIX1L, LMNB1, LMO7, LNP1, LONRF2, LPIN1, LPIN3, LRPPRC, LRRC2, LSM1, LSM2, LSM5, LTBR, LUC7L2, LUC7L3, LZTS1, MACF1, MAF1, MAGED1, MAGED2, MAP3K4, MAP4K4, MAPK8IP3, MAT2B, MATR3, MAVS, MBNL1, MBTPS1, MCC, MCM4, MCM7, MDH1, MED20, MED8, MELK, MEOX2, METTL21A, MEX3D, MICB, MID1, MIDEAS, MIER2, MIOS, MIS12, MOB1B, MORF4L1, MORF4L2, MOSPD1, MRE11, MREG, MRTFB, MS4A6A, MSH3, MVP, MXRA5, MYH10, MYO10, MYO1D, NAA50, NAIP, NAMPT, NAPG, NBN, NBPF10, NCBP1, NCOA1, NCOA3, NDUFA3, NDUFB1, NDUFB2, NDUFB8, NEDD8, NF1, NFE2L1, NFIB, NFIC, NIBAN3, NIPBL, NLN, NOL12, NOX5, NPC2, NPHP3, NR2F6, NR3C1, NRIP1, NRN1, NSUN2, NSUN4, NT5DC1, NUCLEOLIN, NUP43, OCIAD1, OFD1, OGDH, OSBPL8, OSTC, PABPC1, PALS1, PANK3, PARVB, PATZ1, PCLAF, PCMTD1, PCNP, PCOLCE, PDGFC, PDGFRA, PDK3, PDPR, PDZD2, PEAK1, PEX26, PFN1, PGAM5, PGPEP1, PGRMC2, PHETA2, PHF3, PHIP, PICALM, PINX1, PJA2, PKNOX1, PLA2G12A, PLA2G7, PLA2R1, PLEKHG1, PLK4, PLSCR1, PM20D2, POLE, POLK, POR, PPDPF, PPIL6, PPP1CB, PPP1R10, PPP2CB, PPP2R5C, PPP3CA, PRELID1, PRELID3B, PRIM1, PRKAR2A, PRKDC, PRKRIP1, PRMT2IP, PRP4K, PRPSAP1, PRR14L, PRR22, PRRC1, PRRC2A, PRRC2B, PSAT1, PSMA2, PSMA6, PSMB7, PSMD2, PSME4, PSPH, PTBP3, PTDSS1, PTK2, PTMA, PTMS, PTPN12, PTPRN2, PTX3, PUM2, PUM3, PURB, PUS7L, PVR, PXDN, PXYLP1, QDPR, R3HDM1, RAB1A, RABL6, RAC1, RACK1, RAD21, RAD50, RAF1, RAI14, RALGAPB, RANBP9, RASSF2, RBAK, RBM12, RBM28, RBM33, RBM4, RBMX, RBX1, RDX, RHOA, RHOBTB2, RIF1, RIMOC1, RIOX2, RIPOR1, RNASET2, RNF103, RNF135, RNF213, RNF214, RNF31, RNF40, RNGTT, RNPS1, ROBO2, RPN2, RPP14, RRM2, RTCB, RUFY3, S1PR2, SAE1, SAMD5, SANBR, SASH1, SATB1, SCAF8, SCAI, SCAMP4, SCAPER, SCARA5, SEC31A, SEC61A2, SECISBP2, SENP5, SERPINF1, SET, SF3B2, SGCB, SGO1, SGSM3, SHARPIN, SHC3, SHC4, SHISAL2B, SHPRH, SHROOM3, SIN3A, SIX5, SKA2, SLC12A2, SLC17A6, SLC1A3, SLC25A3, SLC25A36, SLC25A45, SLC25A6, SLC31A1, SLC35B4, SLC35D2, SLC39A1, SLC6A13, SLC71A2, SLC7A8, SMARCA1, SMARCC1, SMC1A, SMC4, SMG8, SMIM19, SMIM7, SMU1, SMURF1, SNAP47, SND1, SNRNP200, SNUPN, SNX10, SON, SORBS2, SP4, SPARC, SPECC1L, SPIN3, SPON2, SPRED1, SPTBN1, SPTLC1, SRSF3, SSB, SSR3, ST13, ST3GAL6, STAU2, STK3, STK32B, STK39, STXBP4, SUPT5H, SUPT6H, SYNCRIP, SYNJ2BP, TACC1, TAF7, TAOK2, TAP2, TBC1D14, TBCA, TBCCD1, TBCK, TBL1XR1, TCEAL8, TCF3, TECTA, TEX12, TFPI, TFRC, TGFBR2, TGOLN2, TGS1, THAP5, THOC2, THUMPD1, TLE1, TMA7, TMBIM4, TMED2, TMEM128, TMEM14B, TMEM164, TMEM168, TMEM201, TMEM213, TMEM237, TMEM33, TMEM87A, TMOD3, TNKS, TNRC6B, TOMM20, TOMM5, TOP2A, TOPORS, TPI1, TPRKB, TPT1, TRAPPC9, TRH, TRIM28, TRIM52, TRIM59, TRIM61, TRIM7, TRIOBP, TRMT5, TRPC4AP, TRRAP, TSC22D1, TSC22D4, TSPAN14, TTC3, TTLL13, TTLL3, TUBB, TYW1B, U2AF1, UBA1, UBE2D3, UBE2H, UBE3A, UBR2, UBTD2, UGCG, ULK4, UNC119B, UQCRB, USO1, USP37, USP8, USP9X, VCAN, VCP, VLDLR, VMP1, VPS4A, VPS53, VPS72, VSIG1, VWA8, WARS1, WARS2, WDR26, WDR35, WDR37, WDR55, WDR5B, WNK2, WNT16, WTAP, XPNPEP3, XPO1, XPO7, XRCC6, XRN1, XRN2, XYLT1, YBX3, YEATS2, YIF1B, YIPF6, YWHAB, YWHAE, YWHAG, YWHAZ, ZBTB44, ZFAND5, ZFAT, ZFP62, ZHX2, ZKSCAN1, ZMAT2, ZMAT3, ZMYM5, ZNF12, ZNF121, ZNF148, ZNF182, ZNF207, ZNF217, ZNF383, ZNF423, ZNF428, ZNF431, ZNF445, ZNF528, ZNF638, ZNF664, ZNF714, ZNF737, ZNF750, ZNF793, ZNF93, ZSCAN31, ZYX
